Paper: PMC10325966 (part 2 of 2)
Gene lists read by software from the paper's tables and supplementary files (Rummagene). Names were converted to human gene symbols, whatever the organism studied; row order is not kept.

Column: 41467_2023_39608_MOESM13_ESM.xlsx-Fig_1f-Unnamed_1; 41467_2023_39608_MOESM13_ESM.xlsx-Fig_1g-Unnamed_1; 41467_2023_39608_MOESM13_ESM.xlsx-Fig_S2a-Unnamed_1; 41467_2023_39608_MOESM13_ESM.xlsx-Fig_S2b-Unnamed_1; 41467_2023_39608_MOESM13_ESM.xlsx-Fig_S2c-Unnamed_1
Genes (321): CCL20, CSF1, CD70, IL23A, HLA-DMA, CXCL12, LAMA3, TAC4, BMP8A, CCL18, LRRC4C, CCL3, CCL26, BAG6, WNT5A, PDGFA, CD34, SEMA6D, LRRC4B, COL4A3, CD6, GAS6, DSC2, PVR, SEMA3C, CXCL2, SEMA3D, PDGFD, NRG2, C3, PROS1, MIF, TNFSF18, PTPRM, FGF18, NRXN1, COL4A4, IL10, JAM2, GDF10, HLA-DRB5, HLA-DRB1, C5, LAMC3, CD40LG, ANGPT1, SAA1, CCL11, CD274, HLA-B, CXCL5, PSAP, SEMA4G, INHBA, CCL7, NRXN3, ESAM, CNTN1, CCL21, PDCD1LG2, CD48, CCL17, TNC, CD96, CXCL9, HLA-DQA1, SEMA6A, CADM3, CXCL8, IL17C, IL34, GZMA, THBS4, NFASC, IFNW1, DSC1, HLA-DQA2, HBEGF, SEMA3A, LAMC2, CCL4, CD226, SEMA3E, NRTN, CCL13, MADCAM1, IGF1, SEMA4D, GDF11, ITGA4, INHBB, COL9A3, POSTN, RELN, C4A, COL9A1, PDGFC, HLA-E, TNFSF12, FGF1, NCAM1, IL25, LGALS9, ANGPTL4, NPPC, WNT10A, CD22, HGF, GDF15, GRN, LAMA4, VEGFC, ADIPOQ, COL4A2, RETN, SELPLG, WNT2B, BTC, TNFSF8, WNT2, HLA-DOB, CXCL13, CLCF1, HLA-DQB1, IL18, EFNA3, CTSG, CCL24, EDN1, EFNA1, PDGFB, PTPRC, LAMA2, ICAM2, ANGPTL7, WNT16, COL6A6, ENHO, CDH5, IL33, COL4A5, POMC, CXCL10, KITLG, IGF2, DLL1, TNFSF4, HLA-F, DSG2, CDH2, CCL8, XCL1, TNFSF14, BMP8B, SEMA4C, EFNB2, TIGIT, CDH1, EFNA4, LIF, PTN, TNFSF9, HLA-C, OSM, APP, TNXB, CD69, PGF, HLA-A, SEMA6B, LCK, VEGFB, HLA-DPA1, GDF9, COL1A2, SEMA3B, THBS1, ADM, PECAM1, TNR, NAMPT, IL11, CXCL11, THBS2, TGFB2, IFNG, THBS3, GDF6, DHH, HLA-G, HLA-DPB1, LAMB2, FASLG, APLN, JAG2, ITGB2, NTS, CLEC2L, GP1BA, COL4A1, IL17B, LAMC1, FCER2, NCAM2, MPZ, CCL27, TGFA, LAMA1, PYY, BMP2, CLEC2D, LAMB3, RARRES2, CD99, CCL28, MPZL1, CORT, FGF7, EFNB1, IL7, BTLA, IL16, CXCL16, TNFSF11, JAM3, ICAM5, IL6, WNT9A, CADM1, COMP, CD46, VTN, CDH4, TNFSF13B, L1CAM, CLEC2B, AGRN, DLL4, SELE, TNF, AMH, CXCL1, FN1, MDK, TNFSF10, NRXN2, CCL19, CCL22, CSF3, ALCAM, VEGFA, CD80, THY1, ANXA1, LAMB1, WNT5B, COL6A3, SEMA5A, NGF, TGFB3, COL6A2, HLA-DOA, OSTN, HLA-DMB, TGFB1, PTHLH, SEMA3F, CD86, CTF1, EFNB3, WNT4, COL6A1, WNT11, AGT, F11R, LTA, SIGLEC1, LAMA5, ARTN, IL1B, VWF, BMP4, CCL2, COL9A2, NRG3, DLL3, FGF9, JAG1, CCL3L3, ANGPTL2, SEMA7A, HLA-DRA, EFNA5, ANGPT2, SPP1, WNT6, COL1A1, FGF2, ENTPD1, TNFSF15, SEMA4A, BMP5, CD209, SELL, FLT3LG, HSPG2, GDNF, CX3CL1, GH1, ICAM1, BMP6, NEGR1, IL24, CSPG4, CCL5, NPPA, COL2A1, OCLN, ANGPTL1, BDNF, CLDN11

Column: 41467_2023_39608_MOESM13_ESM.xlsx-Fig_1f-Unnamed_2; 41467_2023_39608_MOESM13_ESM.xlsx-Fig_1g-Unnamed_2; 41467_2023_39608_MOESM13_ESM.xlsx-Fig_S2a-Unnamed_2; 41467_2023_39608_MOESM13_ESM.xlsx-Fig_S2b-Unnamed_2; 41467_2023_39608_MOESM13_ESM.xlsx-Fig_S2c-Unnamed_2
Genes (278): NLGN2, ITGA7, ICAM1, ESAM, IL17RB, CDH5, ITGA2, JAM2, SSTR3, CLDN11, FPR1, NOTCH4, MPZL1, PTPRZ1, ITGB1, NTRK2, NGFR, PLXNB2, ADORA2A, ITGA6, PILRA, EPHB3, IL11RA, FZD5, ACKR2, SPN, NPY5R, CD44, LILRB1, IL18R1, NPR2, NLGN3, CCR2, ACVR2B, CDH4, ITGA4, ACVR1, PLXNB1, SDC4, ADORA1, FLT1, CXCR2, TNFRSF14, CR2, IL1RAP, CSF3R, KLRG1, TNFRSF4, PTH1R, SDC1, CADM3, NUCLEOLIN, TNFRSF11A, F2RL3, CMKLR1, DSG2, EPHB2, ALK, GFRA2, CD244, SSTR2, NOTCH3, NPR1, ADIPOR1, CXCR3, TNFRSF9, ITGA9, TACR1, FZD8, TNFRSF18, CCR6, TYRO3, SELE, SV2B, EPHA3, CX3CR1, PARD3, BMPR2, NLGN1, CNTN1, KLRC2, L1CAM, ICAM2, ITGAL, LIFR, GPR37, PTPRF, HAVCR2, IL20RB, EPHA1, FZD6, TNFRSF13C, FZD10, FGFR4, CMKLR2, CD6, SV2A, FGFR2, DAG1, DSC3, EPHA5, NPR3, NCAM1, ITGA11, SORT1, MERTK, FZD2, GHR, FZD4, NTSR1, OCLN, F2RL2, PVR, CD274, MPZ, LILRB3, NRP1, IFNGR1, OPRL1, ACVR1B, ERBB3, ERBB4, CD27, FPR2, AGTR1, ACVR1C, CCR1, PDCD1, PODXL, ACVR2A, APLNR, CD22, FAS, CADM1, ADORA2B, SELP, LILRB2, KLRC1, FZD9, CEACAM1, IL17RA, FZD1, CDH1, CD8B, GP1BA, CD99, NPY2R, PLXNA1, EPHB4, CD72, IL6R, CD28, ITGA8, PLXNA2, EPHB6, TNFRSF25, ERBB2, CXCR6, CCR5, IL12RB1, XCR1, OSMR, PTPRM, F2R, TGFBR1, NOTCH1, CCR10, ITGA10, EPHA4, SDC2, NPY1R, CD209, JAG1, ITGAV, NOTCH2, TNFRSF17, TNFRSF10A, ITGAE, SDC3, C5AR1, EPHA2, PTCH1, JAM3, MET, CALCRL, GLG1, ITGA5, CD47, IGF1R, TEK, CD226, CD36, TNFRSF13B, IGF2R, SELL, ACKR1, BMPR1A, IL10RA, CDH11, PDGFRA, CD40, CXCR4, PDGFRB, ITGAM, KLRD1, GFRA3, FZD7, PLXND1, CDH2, TNFRSF8, PRLR, FLT4, PLXNA3, NTRK1, TIGIT, MRC1, EDNRB, MCAM, MC1R, TNFRSF11B, CD34, IL1R2, KLRB1, NEGR1, ACKR4, TNFRSF1B, KIR3DL1, KDR, GPR19, F2RL1, CCR7, CD8A, ITGA1, TGFBR2, FLT3, VCAM1, IL1R1, CSF1R, ITGA3, NRCAM, AXL, CD74, GFRA1, INSR, NRP2, NTNG1, ALCAM, IL7R, PECAM1, ADIPOR2, ITGB3, TLR4, LTBR, NCR3, MADCAM1, NCAM2, ITGAX, FGFR1, PLXNC1, F11R, EGFR, PLXNA4, IFNAR1, PTCH2, TNFRSF1A, C3AR1, CD4, CAP1, PTPRC, FGFR3, CTLA4, FZD3, KIT, TNFRSF12A, CD99L2, ACKR3, EDNRA, LRP1

Column: 41467_2023_39608_MOESM13_ESM.xlsx-Fig_1f-Unnamed_3; 41467_2023_39608_MOESM13_ESM.xlsx-Fig_1g-Unnamed_3; 41467_2023_39608_MOESM13_ESM.xlsx-Fig_S2a-Unnamed_3; 41467_2023_39608_MOESM13_ESM.xlsx-Fig_S2b-Unnamed_3; 41467_2023_39608_MOESM13_ESM.xlsx-Fig_S2c-Unnamed_3
Genes (42): IL6ST, ERBB2, ITGA1, FPR3, ITGB2, TGFBR2, ITGB6, ITGB4, PLXNA3, KLRC2, LRP6, ITGB8, IL17RE, IL2RG, BMPR2, IL18RAP, KLRC1, PLXNA1, GP5, ERBB4, PLXNA2, CXCR2, KDR, KLRC3, CNTNAP1, ERBB3, CD44, LRP5, IL10RB, ITGB3, ACVR2A, SMO, ITGB5, PLXNA4, IL1RAP, CXCR4, IL17RB, IFNAR2, CD8B, ITGB1, IFNGR2, ACVR2B

Column: 41467_2023_39608_MOESM13_ESM.xlsx-Fig_1f-Unnamed_13
Genes (152): CCR2, EPHA4, F2R, ACVR2A, APLNR, FPR1, ITGAV, PLXNB2, IL1R1, MRC1, CALCRL, NTRK1, LILRB1, NRP1, MADCAM1, ITGB1, INSR, PTPRM, OSMR, PLXNA4, NOTCH1, CD44, ITGB3, FGFR3, L1CAM, IGF1R, TNFRSF1A, MET, SDC2, ACVR1C, FZD2, ERBB2, F2RL2, JAM3, FGFR2, TNFRSF11A, IL6R, SELE, EPHB2, ITGA10, KLRD1, ITGA11, VCAM1, EPHA3, F2RL1, PDGFRA, CD4, PLXNA1, CD36, NGFR, TLR4, ITGA3, CD8B, ACVR1, JAM2, KIT, CEACAM1, BMPR1A, BMPR2, MC1R, ITGA6, NOTCH2, EPHB3, ITGAE, CD8A, PDGFRB, ITGA1, CXCR3, ICAM1, FZD5, FZD3, IL7R, EGFR, FZD10, LIFR, PLXNA2, ACVR2B, SDC4, CCR10, ITGA7, ITGA8, SDC1, PECAM1, AXL, FLT1, ADIPOR1, KLRC2, ADORA1, GFRA2, CX3CR1, ITGAX, ITGAL, GP1BA, TGFBR1, LILRB3, CSF3R, ITGA5, ITGAM, FGFR4, CD28, KDR, F11R, ICAM2, CCR7, CXCR2, LILRB2, PDCD1, CDH5, CCR5, ITGA9, ERBB4, FZD7, SSTR3, TNFRSF13C, ITGA2, IFNGR1, IFNAR1, FZD4, KIR3DL1, IL12RB1, EDNRB, ADORA2B, AGTR1, NUCLEOLIN, EPHB4, PLXNB1, NOTCH3, ACVR1B, FLT4, TEK, FZD9, SELL, TNFRSF10A, PILRA, EPHA2, XCR1, FGFR1, CD274, TNFRSF14, FZD8, ITGA4, EPHA1, PARD3, EPHA5, DAG1, CCR1, PTH1R, IL1RAP, PVR, FZD6, FZD1, IL20RB

Column: 41467_2023_39608_MOESM13_ESM.xlsx-Fig_1g-Unnamed_13
Genes (155): FZD9, ITGA2, PTCH1, ITGA1, CCR2, EPHA1, CD8A, EPHA4, OSMR, ERBB3, IL18R1, PLXNA4, PDCD1, CSF1R, PDGFRB, ERBB2, ACVR1, ITGA5, KIT, TNFRSF11A, CD36, ITGA6, ITGA7, F2RL2, JAM3, ITGAV, CEACAM1, F2RL3, SSTR3, SPN, IFNAR1, EPHB2, CD44, FGFR2, FGFR4, CNTN1, APLNR, FZD4, CCR1, DAG1, IL11RA, ERBB4, ADORA2A, CXCR3, IL1R1, PARD3, F2R, ICAM1, NTSR1, PLXNB2, FLT1, ITGAM, EGFR, PLXNB1, PVR, ITGB3, FZD5, FZD1, OCLN, IGF1R, CD244, AXL, CCR10, CCR5, PDGFRA, ACVR1B, CD4, SELE, BMPR2, ITGA8, BMPR1A, FZD2, NOTCH4, NOTCH2, PLXNA1, EPHB3, ACVR2B, IL20RB, IL1RAP, NOTCH3, IL1R2, NTRK2, ADIPOR1, SELL, ITGA9, GFRA1, ITGAL, SDC4, ADIPOR2, FZD3, NGFR, CD8B, SDC2, KLRC2, CCR7, ITGA4, FZD8, EDNRB, EPHA5, F11R, CD22, FLT4, ITGA10, TGFBR2, TNFRSF1B, GFRA2, EPHB4, ITGB1, IL12RB1, TLR4, KLRD1, TNFRSF1A, AGTR1, FGFR1, CXCR2, SDC1, NPR1, PILRA, ITGA11, KDR, ACVR1C, NOTCH1, XCR1, ACVR2A, FAS, NUCLEOLIN, TNFRSF10A, FZD10, JAG1, IL10RA, NRP1, FZD6, CXCR6, EPHA2, LILRB1, ICAM2, TEK, MRC1, PTPRC, JAM2, TGFBR1, ITGA3, LTBR, KIR3DL1, MADCAM1, LIFR, ADORA1, TNFRSF14, FZD7, CSF3R, L1CAM, ITGAX, FGFR3, GFRA3, PTPRZ1

Column: 41467_2023_39608_MOESM13_ESM.xlsx-Fig_S2a-Unnamed_13
Genes (150): CDH5, CCR7, NOTCH1, EGFR, CCR10, ADORA2A, FZD5, PARD3, ICAM2, PVR, EPHA4, CD34, KLRC1, FPR1, JAG1, PTPRZ1, KLRD1, ACVR2A, CCR2, FGFR2, PLXNB2, ITGAM, CCR5, PTPRM, ITGA4, IL20RB, KIT, F2RL2, IL11RA, IL7R, CXCR2, MRC1, KDR, FZD10, TNFRSF13C, EPHB2, FZD4, CXCR4, PDGFRA, EPHB3, SELE, SDC2, ITGB3, CD8B, PDCD1, ADORA1, CXCR3, CD244, ITGA3, FZD7, GFRA1, ITGB1, ITGAL, IL10RA, ITGAE, XCR1, F2R, IL12RB1, AGTR1, FZD2, ITGA1, LILRB3, FLT1, TNFRSF1A, F2RL3, GP1BA, NRP1, F11R, PTCH2, NTRK1, NOTCH3, ERBB4, CD274, JAM3, EPHB4, FZD3, JAM2, FGFR4, ITGAV, ITGA7, FGFR3, FLT4, ITGA11, INSR, APLNR, CD8A, CEACAM1, PTPRF, LIFR, PLXNA1, CSF1R, FZD9, FZD1, GFRA3, ITGA8, KLRC2, NUCLEOLIN, AXL, PLXNA2, SDC1, CD4, MC1R, IFNAR1, ITGA6, DAG1, NOTCH2, L1CAM, ITGA9, CD209, NTSR1, EPHA5, ICAM1, PLXNA4, ACVR2B, TGFBR1, MADCAM1, EPHA1, ERBB2, CLDN11, IL1R1, IGF1R, TLR4, NOTCH4, CD36, ITGA2, ACVR1B, CDH1, PLXNB1, LTBR, FAS, CD44, ITGA5, FZD6, TNFRSF14, ACVR1C, FGFR1, CCR1, EPHA2, OCLN, SDC4, BMPR1A, ADIPOR2, FZD8, BMPR2, ACVR1, EDNRB, PILRA, IL18R1, ITGA10, PDGFRB

Column: 41467_2023_39608_MOESM13_ESM.xlsx-Fig_S2b-Unnamed_13
Genes (145): ACVR1, TNFRSF1A, IL7R, NGFR, PLXNB2, IGF1R, ITGA9, MET, IL6R, BMPR1A, FAS, SPN, F2RL1, ACVR2A, JAM2, EGFR, GFRA3, NOTCH2, ACVR2B, TACR1, EPHA1, ACVR1B, CXCR3, NPR2, PLXNA1, BMPR2, ADORA2A, CDH5, ITGA7, CCR1, FLT3, TLR4, ITGA2, NPR1, GFRA1, LILRB1, FZD9, LILRB2, APLNR, ITGA6, EPHB2, PLXNA3, FGFR4, EPHB6, IL1RAP, F2R, F2RL3, ITGAM, VCAM1, ADORA1, EPHA3, AGTR1, ITGA11, PARD3, CEACAM1, OCLN, ITGAX, PILRA, EPHB3, CD36, EPHA2, FZD1, CCR7, FLT1, PLXNB1, CD8B, IL20RB, EPHB4, ITGA1, SELL, F2RL2, PDGFRB, FZD8, PTPRM, NOTCH3, KIT, CDH1, PDGFRA, KIR3DL1, ITGAL, EPHA4, ITGAV, LIFR, SDC1, FZD4, SDC2, PLXNA2, ITGAE, ITGB3, KDR, NTRK1, CCR2, ITGA8, L1CAM, FZD10, CSF1R, MADCAM1, KLRC2, LILRB3, ICAM2, ITGA3, ACVR1C, CCR5, SSTR3, CXCR4, FZD5, DAG1, CXCR2, INSR, TGFBR1, TNFRSF14, IL18R1, ERBB3, F11R, IL12RB1, GP1BA, CD274, PVR, ITGA5, SDC4, FZD6, FZD3, MC1R, FZD7, NRP1, IFNAR1, TEK, FLT4, CD8A, PDCD1, CD44, ITGA10, NTRK2, NOTCH1, FGFR2, AXL, CD4, PTPRC, FGFR3, NOTCH4, NUCLEOLIN, LTBR, NTSR1, ERBB2, FZD2

Column: 41467_2023_39608_MOESM13_ESM.xlsx-Fig_S2c-Unnamed_13
Genes (142): FZD8, SPN, FGFR3, FZD1, ACVR1C, ALCAM, SDC2, GHR, CD274, IGF1R, CEACAM1, CXCR6, ADORA1, F11R, CDH1, VCAM1, LIFR, LTBR, NOTCH1, KDR, JAM2, ADORA2B, PLXNB1, GFRA1, TGFBR1, EPHB4, ACVR1, ERBB2, PVR, ITGA10, ITGB1, BMPR1A, IL11RA, ITGAX, SSTR3, KLRC2, CCR10, IL10RA, CSF1R, LILRB3, TNFRSF1A, ITGA3, FAS, MET, ITGA5, TNFRSF14, CLDN11, NUCLEOLIN, L1CAM, EPHB3, CCR2, CXCR4, IL1RAP, OCLN, FZD6, EPHB2, FZD3, ACVR2A, PLXNB2, ITGA8, PDGFRA, CD44, NRP1, SELE, ITGB3, PTH1R, CDH5, SDC1, ITGA2, ITGAM, FZD5, ACVR2B, GFRA2, CXCR2, F2R, ITGA7, IL6R, EPHA2, F2RL2, SDC4, IL12RB1, PLXNA1, ITGA1, KIR3DL1, JAG1, SELL, KLRD1, ITGA4, CX3CR1, JAM3, CD8B, KLRC1, GP1BA, FZD4, PTPRF, PILRA, ITGAV, TNFRSF10A, TNFRSF11A, APLNR, DAG1, EPHA5, TACR1, FZD9, ITGA11, FLT1, ICAM1, TLR4, ACVR1B, NOTCH2, ITGA9, F2RL1, EGFR, ITGA6, FZD2, CD8A, FZD10, CXCR3, EPHA3, FPR1, CCR1, ERBB3, IFNGR1, NPR2, ERBB4, IL18R1, CD28, CD4, FGFR1, PTPRZ1, CNTN1, NTRK2, EDNRB, NOTCH3, EPHA1, ITGAL, ALK, PTCH2, PLXNA4, PARD3, LILRB1, FZD7

Column: 41467_2023_39608_MOESM4_ESM.xlsx-2_shuffled_summary-ligand
Caption: 285 pairs by Giotto as the best counterpart; Supplementary Fig. 3a and Supplementary Dataset **2**  SUPPLEMENTARY DATASET 2
Genes (230): NRTN, SEMA4D, COMP, TNXB, CLCF1, EFNA5, CLEC2D, ANXA1, COL6A1, PVR, COL1A2, FLT3LG, SEMA6D, SEMA6B, EFNB1, CXCL2, APP, ENTPD1, MPZ, NEGR1, BMP6, GZMA, CD48, DLL3, COL4A3, AGT, PDGFC, IFNG, COL9A1, CD34, COL9A2, L1CAM, ENHO, GDF15, SEMA3B, ANGPT2, CCL3, THBS2, FGF1, CD46, GP1BA, CD99, COL4A4, CD96, SEMA3C, BMP8A, COL4A1, SELL, TNFSF4, FGF9, GDF11, CCL4, DLL4, CD274, IL7, CCL18, CLEC2B, SEMA3D, SEMA3E, C5, CX3CL1, PTPRM, PSAP, PTPRC, IL34, PDGFB, LTA, CSF1, PROS1, SEMA4C, NAMPT, THBS3, EFNA4, FASLG, LAMB2, C4A, CADM1, TNFSF11, ANGPTL2, DLL1, ANGPTL7, NCAM1, PDCD1LG2, DSC2, OCLN, PGF, LAMA5, LAMA3, CXCL10, LAMC1, COL4A5, CDH2, SEMA4G, INHBA, CD70, POSTN, IL1B, IL18, JAM3, CLDN11, ANGPTL1, CCL2, TNF, JAM2, FGF2, SEMA5A, CXCL1, ITGA9, LCK, EFNA1, CD209, NRG3, IL24, PDGFA, VEGFC, WNT10A, CD80, EFNB2, XCL1, F11R, FN1, CXCL12, HBEGF, LAMA2, GRN, CXCL9, CCL13, RARRES2, LIF, NRG2, EDN1, SEMA7A, KITLG, CDH1, VWF, NFASC, ESAM, ITGB2, INHA, TNC, ADM, VEGFA, CD86, IGF1, BMP8B, ANGPTL4, CCL28, WNT5B, NTS, SEMA3F, RETN, FGF7, CCL17, CCL20, CD6, BMP2, LAMB1, BMP4, LAMB3, FCER2, MPZL1, THY1, TNFSF12, NPPC, SEMA6A, SIGLEC1, CXCL11, IL33, NRXN3, LAMC3, CCL21, LGALS9, MADCAM1, IL10, PTN, SPP1, LAMC2, TNFSF9, SEMA4A, GAS6, COL1A1, IL27, CNTN1, INHBB, MIF, CCL8, TNFSF13B, CXCL8, THBS4, PECAM1, JAG2, EFNA3, COL9A3, NPNT, MDK, IGF2, COL4A2, VEGFB, IL6, CCL3L3, THBS1, COL6A3, CXCL16, POMC, CCL19, COL6A2, WNT5A, CD69, NRXN2, EFNB3, SELE, ICAM1, CD40LG, CCL5, SAA1, AMH, TNFSF15, TGFB3, C3, CXCL13, JAG1, LAMA4, SELPLG, WNT6, WNT16, HSPG2, TGFB1, BAG6, ITGA4, SEMA3A

Column: 41467_2023_39608_MOESM4_ESM.xlsx-2_shuffled_summary-receptor
Caption: 285 pairs by Giotto as the best counterpart; Supplementary Fig. 3a and Supplementary Dataset **2**  SUPPLEMENTARY DATASET 2
Genes (153): TLR4, CXCR6, EPHB3, GFRA2, CD8A, PARD3, ITGA8, CD28, F11R, ACVR1B, BMPR2, CCR2, EPHA5, ITGA7, MADCAM1, ITGB1, CD4, TNFRSF11A, TNFRSF1A, LILRB1, ACVR2B, EDNRB, ADORA2A, AXL, FZD1, FPR1, IL27RA, CNTN1, AGTR1, ITGAL, LILRB2, SDC2, CD22, CDH1, DAG1, KIR3DL1, PECAM1, PLXNB1, ITGA6, LILRB3, ITGA1, TNFRSF1B, BMPR1A, F2RL2, FZD2, CCR10, CD36, PLXNA2, FZD5, PDCD1, F2RL3, EPHA4, TNFRSF12A, CD44, ITGAM, FZD10, CDH5, EPHB6, KLRD1, FZD4, NOTCH1, CSF1R, LIFR, PDGFRA, PLXNA4, TNFRSF14, FZD3, VCAM1, IL20RB, NOTCH3, ITGA3, IL1RAP, MRC1, INSR, ITGA11, PLXNB2, PTPRM, FGFR1, IL18R1, CXCR3, OCLN, SDC1, JAG1, ITGB3, EPHA2, CCR5, CD34, FLT4, MC1R, CD8B, ITGA2, EPHA3, KDR, EGFR, FZD9, NUCLEOLIN, EDNRA, XCR1, PLXNA3, NOTCH4, EPHB4, CCR1, ALCAM, ACVR2A, ALK, CD40, FGFR2, ITGAV, FZD8, CXCR2, ICAM1, NCAM1, IL10RA, SELE, ITGA9, KLRC2, JAM3, ERBB4, ITGAX, F2RL1, ITGA4, CCR7, NOTCH2, CD244, PTPRZ1, ADIPOR1, FLT1, FGFR4, CEACAM1, TGFBR2, ITGA10, TGFBR1, ERBB3, ITGA5, FZD6, PDGFRB, PVR, JAM2, NRP1, SELL, ERBB2, ACVR1, IL15RA, ACVR1C, IGF1R, PTPRC, TNFRSF13C, CD274, FGFR3, CX3CR1, SDC4, FAS, SPN
